Paper: PMC9013128 (part 1 of 4)
Source: Rummagene, which extracts columns of genes from supplementary tables. Genes are given as human symbols even where the study used another organism, and not in the table's order.

Column: NIHMS1795992-supplement-2.xlsx-Antibodies-Antibody
Caption: two ARID2 WT (wild type) and six ARID2 mutant cell lines (Figure 1B and **Table S1**)
Genes (19): CTCF BICRA GAPDH CHD5 TEAD4 BRD7 TGFBR2 SMAD3 MITF SMARCA4 PHF10 SMARCA2 ARID2 REST FOSL2 SS18 PBRM1 ARID1A SMARCB1

Column: NIHMS1795992-supplement-6.xlsx-ARID2_MUT_Upregulated-Gene_name
Caption: S5G. We found significant intersections between SKmel147 and TCGA deregulated genes (Figure S5H and **Table S5**)
Genes (754): HRK P2RY1 SLC35F1 RAB41 FAF1 KIF9 DEK CKAP2L RCAN1 SKA1 WDR75 KCNIP2 SULT4A1 METTL5 C4orf46 MCUR1 PACRGL FBXL2 CELSR3 ASB8 BBS7 MAP4K5 MAML3 IL1RAP PRKAR2B PGBD2 SCN8A MYRIP PHACTR4 UXS1 COLGALT1 THOC7 PARD6B HSD17B3 ZMYND10 TMEM14A PRKCI USP31 HSPA4L STXBP4 SMIM15 ARHGAP12 SPRTN APLF ZNF121 SLC25A43 CRBN EXOSC9 PRRT1 FAM177A1 POLR1F HSPB2 ASNSD1 ZNF805 CNOT10 ARPP19 GRIN2A AP2M1 PRMT3 AP2B1 RASGEF1C OPN1SW TAF1A HILPDA TMEM253 DNAJC24 DNAH7 SRPK3 ZNF354A DNAJC6 SLC35G1 IRAK1 C17orf58 ANLN KCNIP4 SKIL TMEM74 ATP8B3 FAM76A COA6 RIOK1 GPSM2 CENPQ BTF3L4 PDP1 SCARB2 OXSR1 TRAM1L1 SCMH1 LCORL RRAGB SFXN3 FHDC1 ZBTB38 LAMC1 SAP30 STKLD1 PHLDB1 KIRREL1 ABLIM3 MASTL LSMEM2 GRIK2 SBK1 GPATCH2 BRSK2 MEGF10 LRRC40 AKAP9 CDH19 WDR83OS CEP83 CHN1 DCAF16 CFAP69 COX20 RAB23 GPR39 CUL4B ELP4 ZNF684 OLFM2 KHDRBS3 CDKN2C DST BSN TPRKB NPRL2 AZI2 DYRK3 SH3GLB1 UBASH3B UTP25 PEG10 TSR1 TACC2 TMEM52B PPT1 RAPH1 KXD1 ZNF674 MEAF6 MAST1 USP53 TIMMDC1 DISP1 POMGNT2 PPP2R5A TAMM41 PIGK ZNF473 CAMSAP2 CENPF RAB33B PPP1R14B KBTBD4 RBFA CMC4 GAS7 NDUFAF2 ZNF627 ZNF644 RPS6KC1 ZNF25 AP1M1 RBM44 NOP16 WDR41 ZNF234 GRM5 AHCTF1 PBK XPR1 FOXP2 GNL2 DZIP1L MTMR9 FAM228A VMA21 ZNF45 TMX3 CNTROB VAX1 SCN2A DYNC1I2 AKR1E2 CDC7 RASSF4 ATP6V0A4 ZBTB25 NDRG3 DNAJC19 KLF11 TSLIG1 ZNF678 ACTL6A CFAP20DC SMN1 SKAP2 EHBP1 CTDSPL POLR2H HSD11B1L ACVR2B TPMT IAH1 DISP3 SYT3 ZNF846 USP47 CCDC112 ANXA1 SPMIP4 ILK PLA2G12A ZNF283 PLXNB3 CYP2R1 TAF9B SYCP2 ALKBH8 IQGAP3 TCAF1 BRME1 PHC2 LYSMD3 PPP2R3A HECTD2 PKN1 EBNA1BP2 DDIAS PRRG1 GRPR ITGA6 SLC25A37 SRCIN1 MYOF DYNLT2B TMEM161B ENHO ADAM17 ACBD5 PHF14 CDH12 SLC23A3 NBEA CCDC110 CYB5R5 SCHIP1 CFAP96 LBX2 HMGN4 DSEL LRRC58 C10orf88 HYLS1 UTP14A CDH6 SSX2IP DBR1 NUDT3 TCP11L1 GARIN1A PLCH1 IFT81 CASD1 SYAP1 MATCAP2 TRAM2 CLEC5A PHF19 SPEF1 NSUN6 UBL5 MYBPHL CUEDC1 WRN LRRC75A CACNA2D4 GDAP1L1 CAVIN3 PPM1N DCPS MCAM SCRN3 MIER1 GTF2H2 ZNF235 ZNF555 ARHGAP21 SSX1 ALKBH2 RASSF8 FOXD2 PLCB1 CSTF2 NRAS TRIM36 DPYD RHOC PRSS27 LPP SEMA3B CEP55 CWC27 MACIR SETMAR CEP44 POLR3G APLP1 SLC25A26 ARL14EP APC2 CENPE MYBL1 RAP1GDS1 AP1S2 HAUS6 DNAAF3 AKT3 GNB4 STMN1 SLC38A9 CENPA DPY19L1 USP6NL SAAL1 DLEU7 ZNHIT6 BPGM PSMC3IP RADX SASS6 PIMREG SRI AP3B1 SCAMP1 RDX SLC25A36 HDGF TIPRL MRPL3 GPATCH4 NES DLG1 SLC27A5 CDH2 KCTD6 DCLRE1B EAF1 B4GALT6 ZZZ3 MNS1 DNTTIP2 ZNF354B HDAC8 RNF13 C7orf57 ACRV1 CNTLN NT5C3B SIKE1 RCOR3 PRIM2 ECT2 PHF21A NR1D2 ONECUT1 TMEM47 LIN54 MIMS1 XYLB LCLAT1 ATG12 IMMP1L SEC22C DMPK KCNN4 TAX1BP1 KIAA1586 MPC2 KCP DCUN1D1 NAT14 PRSS12 CRYAB CCDC18 SEC22A FBXO45 PROS1 FN1 TPTE CDKN2D NT5E NR2F2 F2R CD46 FANCB PLEKHA8 FRMD5 MED20 BLZF1 TRIM9 CNN3 MYOZ2 GRPEL2 NOP58 CDHR3 SLC25A12 ZNF480 HTATSF1 WDR48 SNX24 PDE1C CAPN2 NUDT4 MYNN PAQR3 NHP2 TXNDC16 ODF2L CPPED1 IKBIP DPCD MRPL34 RAG1 RIC8B DYNC1LI1 NIFK PRNP COL8A1 TNNT1 C18orf54 TMEM43 TBCE ACYP1 FAM32A SYP CCDC174 SDCCAG8 FIGN RAD17 COL18A1 COPS7B TUBA1A SHQ1 NOL10 TMEM106C LOXL2 ACOT9 UBXN2A PRPS1 ELP2 CMC1 ABCB10 CEP15 TAF9 ZNF561 SCLT1 KRT80 OSBPL11 BTBD19 MRI1 C20orf96 PLEKHS1 NCKIPSD LMLN H2BC17 WDR12 ANKRD28 PRXL2C DBT CALU CRYZ IDS FBXO43 KCTD3 CCNB1 CCDC15 RAB8B GPR137C DNAJB5 ETFRF1 CHRNA5 SNAPC1 SYCE2 ASAP2 BCAR3 SNX4 NCAPG ZNF654 SGO2 POU3F2 KIF11 TMEM67 SLC25A14 ATG3 DDHD2 AIMP1 SEMA4F TP53BP2 MOCS2 OXSM ANKRD26 MAP7D3 KCNH4 RRP15 ZNF621 NOC3L ZBTB8A HDAC9 MME ENTREP3 IRS1 ANO8 KIAA0586 GTF2H1 SCG2 MLF1 ANO6 SCRG1 CFAP210 ADAM22 S1PR2 METTL6 TIPIN CADM1 SPOCK1 SOCS2 MTX2 GNPDA2 FPGT CDKN2B C16orf46 WDR17 SRPX KDM1B VPS8 EXTL2 MAK16 AGO3 C1orf216 PRDM6 NFE2L3 GUCY1A2 SERF1A MFN1 LRRIQ3 SUPT3H KIF20A GPR19 LANCL1 EEA1 ZNF860 SYNJ2BP EIF2B1 ZNF175 TNIK MMUT NDC1 NME7 MAPRE3 LAMB3 HSD3B7 GNPAT USP33 LRRC28 SPATA6 ARMC10 SAXO6 TUT4 HTR1F RSRC1 ATAD1 DAXX ITGA3 ITGB8 LRIF1 FBXL17 TTC17 RBBP8 GSK3B TNNI3K NR2C2AP MINDY4 FRMD3 PGM2L1 L2HGDH CCDC148 ZCCHC9 TRIM45 ETV1 CCDC126 ATP2B2 STX10 NR2F1 FAM133A AGBL5 KIF23 ERO1A EFHC1 ADAM12 CARS1 NUF2 TUBB PPT2 ZC2HC1A NUP35 PARP2 MTCP1 ZNF227 NEK2 THUMPD3 BCLAF3 ZMYM4 HYKK HESX1 RAB11FIP2 KCNJ14 ERCC8 HLTF DEAF1 AFAP1 VEZF1 EIF1AX ANG RTBDN ARSK NUCB2 MDFIC ITGB3BP PCNX4 ARMCX5 RSU1 MIGA1 SUCLG2 ITGB1BP1 GPR176 KIFAP3 TIMM17B GNG12 FAM50B GTF2H2C AKNAD1 B3GALT2 DBNDD1 E2F5 HPF1 ACOT13 SLITRK6 FARSB DRC10 DEPDC1 BCO2 CDK6 KGD4 ARL6 LZTFL1 PHAX OLR1 IFT74 ITGB5 AIRIM DRC4 GCFC2 TUBB3 MAPK8IP1 SENP2 SPRED1 MAPK8IP2 VPS54 PPIH HES7 NEK11 SNAP25 S100A1 PELO LPCAT2 PRPF18 POLR1G RNASE4 PAK1IP1 LMOD3 APBB2 RALA KLF6 ALK TTLL7 SSB GLT8D1 ANAPC13 TSG101 NUP107 SERPINE2 ARB2A MISO1 SPIRE2 SFRP1 MATN4 CCDC34 LGALS1 TRIM24 DTWD2 POMT2 ITGB1 ATL3 LIPT1 KIF18A CNTF POGLUT1 TRIT1 ADCY1 TBCCD1 MAU2 CGGBP1 CDK5R2 EEIG2 FAM227B C8orf58 KATNAL1 SEMA3C CMSS1 PTPRH GULP1 ZNF23 MYORG MRPL47 EFCAB7 DNASE2 DNAAF4 KCNH8 AIDA KIF15 MIA3 GALC HYAL3 PDE6D ABCA3 LVRN GXYLT2 AMPH EPOR VARS2 OFD1 STAMBP MAMLD1 H1-4 NLGN1 INTS12 PLAT SH3D19 L3HYPDH JADE1 RPAP2

Column: NIHMS1795992-supplement-6.xlsx-ARID2_MUT_Dowregulated-Gene_name
Caption: S5G. We found significant intersections between SKmel147 and TCGA deregulated genes (Figure S5H and **Table S5**)
Genes (718): CDC26 PDE4D CD302 ENPP2 GOLM1 ACSF2 MID1 VAX2 KIT DPP7 GAL FSTL4 NCMAP GGA2 SRSF12 FAM78A MMEL1 SMPD2 NAT1 BSPRY BATF OBSCN SLC28A1 PALM SLC9B2 HHEX MMAB COMMD7 IFT56 MEST RANBP10 PNMA8B ADPRHL1 CECR2 FOXN3 PRXL2A BAIAP2L2 SMDT1 APBA2 PLEKHA6 JMJD4 GPRC5D TSPAN31 HOXC4 PPL ITPRIPL1 PHGDH HTATIP2 ANXA3 SERPINB9 HOXB4 DNAJC5 OPLAH CRPPA MPZL3 RDM1 TRIL HERC1 TNK1 SPAG16 OGDHL BCORL1 CCSER1 SPATA18 SLC16A13 PRRT4 SMO HIPK2 FNBP1 LARP6 ACAA1 MTHFR LY6G5C RIMBP3 TUFT1 CARD6 MPST CYP3A5 RLBP1 ENPP5 GBGT1 WTIP MACROH2A2 EVC2 MCF2L HIRA NALCN MYH10 FES SMIM3 HOXB3 NAT8 DCAF7 SNPH TRPC4AP CMTM8 CCNJL PLA1A ACOT4 PTPN3 RAB38 RAB15 KIAA0930 ERP29 HPGD PAN2 TRPM1 SEC16A CNDP2 NOS2 CD101 TRIM34 MTARC2 H1-0 ABCC6 BOK DCXR H3C6 DHCR7 BEGAIN DNAJC30 IGSF8 MID1IP1 HFE LDHB DPYSL4 LRP4 CASKIN1 BCHE DACT2 PNP NIPAL2 SPINDOC SCARF2 WNK1 SPOUT1 ZHX2 UBXN10 POMT1 CRACR2B SPATA6L MBD6 RRP7A CYBRD1 PLXNA2 ATP10A CMBL ROBO2 LHX6 USP20 PRXL2B CCDC8 ADPRH TMEM25 PRDX6 SARM1 DHRS7B KCTD14 ZFYVE21 ZNF275 DOLK TST KBTBD11 PRDX2 EFHD1 FOXL2 NKD2 MAGEL2 ATP11A AMIGO1 C9orf43 CHAD ZNF792 RHOD RBPMS2 GNB3 NBL1 PRCD ELFN2 DMTN C3orf70 KRT27 FZD9 IHO1 ASPNAT CFAP184 RAPGEF1 PKNOX1 NSG1 TOR2A SLC39A8 CLMB LRRC4 CRAMP1 ARRDC1 NPM2 SV2A PDE11A ESPNL HIP1R BRD1 SLC38A11 GNAL AACS PHYHD1 ZNF625 KLHL22 CBFA2T2 SPTAN1 JPH4 SESN2 ZNF280A UCK1 LHFPL1 BAG2 MAX STAP2 GPR85 DUS1L GSDMD AUTS2 ZNF608 TSC22D4 PYGO1 CNTNAP1 PITPNC1 GTF3C1 UCHL1 DTX3 SLC7A8 TDRD10 CTLA4 SYNJ2 JAK1 KLHDC9 PRR5 PROCR HOXB9 SMPD3 RXRG SPTBN2 CPLANE2 TIGAR KAZN ESR1 PPP1R13B SOD3 DDRGK1 SHE LSR TUBA8 PHKA1 TBC1D22A TBC1D20 EIF4EBP2 ZNF44 DLGAP1 GRINA UBE2O IRX3 ZSCAN16 UBE2I CRYL1 CTSK SORBS3 C1QTNF12 MYH7 AGPAT2 INPPL1 ZNF311 C2orf72 PTGDR2 TUSC3 MYOZ3 SALL2 OSBPL7 CDNF DEXI ABRACL IMPDH1 SLC47A1 CCDC136 MSMP ACE2 AP1G2 RORB IL12RB2 SELENBP1 NKD1 CITED4 STRADA ZNF620 TYW2 SCUBE2 MAB21L1 INKA1 KIAA1614 HBA1 NFATC4 SRC RTL10 IGHMBP2 TCF7L1 SETD7 KLHL3 TBC1D16 CYP2J2 GDPD5 ITPKB TSLP ZNF516 GMEB2 CYTL1 PAPSS2 ADRA2A NHSL3 SLC12A7 TMEM150C SOWAHA AGMAT KIF12 CNPY2 NYNRIN IL17D OSBPL2 TGFB1I1 ABHD16B INSYN1 GPR161 PDXK BEND5 LIPC TPCN2 NLRP6 CARD16 GSTM3 RABL6 POU4F1 DAB2IP GREM2 IER5 SLC43A1 LPAR6 PXMP2 CHMP6 ARHGAP20 GFRA3 DOK4 PLXNA3 SNN PLCG1 GUCD1 ZNF572 MPO KDM8 NEURL1 BCAN RNF213 NEK8 ISM2 GRAPL FCGRT NCR3LG1 H2AC20 ALDH5A1 CYBA MIGA2 TMEM254 KRTCAP3 NOL4L PNMA8A RUBCNL TRIM61 CHRNB2 SCAMP5 TOR3A RAB27A ZNF619 FAHD2A MTSS1 PATJ PABIR1 GSTT2 ZNF70 SLC37A1 IVD CCDC85C TMEM187 AFF3 ZBTB43 SBF1 CCDC178 RECQL5 RP1L1 PROSER2 LURAP1 CLIP4 PDLIM4 KIF7 GFOD1 RRP1B FAS NRIP3 TMEM171 FLG ACCSL DOLPP1 CFAP92 RBP7 CRACR2A PAK6 PDE4DIP RIPOR1 TOP3B NPR1 TMEM98 TMEM154 SETD1B SLC9B1 P4HTM OBSL1 IFFO1 MYLK3 RHBDL3 NEIL1 STK24 CMKLR2 C16orf89 IRX1 MCF2L2 SMARCA2 F7 DNAH2 ZNF853 TMEM204 PNMA2 NRG3 PODXL2 RAB33A SZRD1 HEBP1 CREBBP TRPM6 ARHGAP17 FMN2 TMEM215 ZNF609 MCHR1 VAMP5 IKBKE KIF17 BAHCC1 BFSP2 EMILIN3 ZNF671 CATSPERE FAAH FXYD6 MAN1C1 PRR13 NUDT14 CEP170B CAPN1 KCNJ10 NACAD FBLIM1 PTGFRN BAHD1 C1orf115 PISD SLC16A10 PIM3 MGST2 SLC9A3 CPNE8 LXN MORN3 MTARC1 PI4K2A GRAP RAB42 HOOK1 RNF114 SERP2 NPLOC4 MAVS AXIN2 ZNF454 EHMT1 NPDC1 RTN4R HOXB2 KLHL34 ZNF91 AGPAT3 SLC2A8 LRRK1 PGAP4 ARHGEF35 EGF HAPLN4 DDIT4L SLC31A1 PLAGL2 TES SLC4A11 ADCY9 SEZ6L2 NAALADL1 LRATD2 EIF4A3 NAB2 TEAD3 SREBF2 MAST4 TMLHE PLCXD2 CHN2 LGALS8 CCNO SLC5A10 ACOT11 RPS6KL1 MYO5C ARHGAP10 MPV17L RPL7A EPB41L1 LRRC43 FFAR2 UBB PPP1R10 ACADS SIM2 FAM110B ZSCAN12 GPR146 SMAD9 UBA7 LRRC3 SHMT2 GPLD1 PDE3A FAM174B DCHS1 ZBTB42 SLC2A12 MID2 ALOX15 SFXN5 SRRM2 MAT2A TCFL5 C1QTNF4 SLC1A1 NXN CHST11 TRIM17 TCF7 PRDX1 SOX8 GPX7 COL9A3 REXO4 GBA2 PM20D2 ZER1 NADK PYCARD FATE1 CASP4 LUZP1 PNPLA7 DDX24 CILP2 RXRA GARIN5A STK35 RTL5 ITM2C FSTL1 ALDH1B1 SH2D4A AS3MT SCD5 CCDC125 MX1 LMTK1 C1orf56 GMPPB LIPE SIRAL2 NAAA CROCC RDH12 GLS2 CES2 DERA PDCD7 GSPT2 MFSD6L ATP9A B3GALNT1 KDM2B EMID1 IFT172 TSKU C2CD2 ANKRD34B FBLL1 TAFA3 PLEKHO1 TAFA5 ORMDL3 MRRF KCNK15 ARFRP1 BLCAP KLF14 ZNF563 DCDC2 MYO6 ITFG2 PGBD1 TBC1D1 SMARCD2 GSTM2 CDC42EP4 BID ICA1 RILPL2 KCNG3 AKT1 HOXA13 PPM1E ARPC5L CEACAM1 ZFP92 CNTFR KNDC1 PCBP2 QPCT RASL10B VANGL2 GMPR HOXB13 B3GNT8 ABL1 STRIP2 CRTAC1 DDX28 GAL3ST1 FARP1 ERVFRD-1 SEC14L5 B3GALT4 LMBR1L DLL1 CLCN4 LRP3 PECR CORO2B GTPBP1 RNF144B BST1 SPINT1 SOX7 CD5L PANK4 DOK5 COPZ2 PDXDC1 BOC TM6SF2 ZNF629 NLRX1 PSAT1 TMEM141 SMCO3 QPRT CORO6 CAMKK1 TLCD3A SLX9 AVEN ABCG2 BMP7 CSDC2 TFCP2L1 SCAF4 TMEM216 DIDO1 EBF4 SLC7A2 SUSD1 GSTM1 FASN SERINC2 PPP1R3C ORMDL2 PDPK1 RTN4RL1 SQLE BDH1 KCNQ4 PHETA2 TMSB15B NANOS1 CDKN1C MROH8 SRRM3 FBLN5 MAGED4 STAT6 APOE ZNF660 TNNI1 ALG2

Column: NIHMS1795992-supplement-6.xlsx-Overlap_w_cell_lines-Upregulated
Caption: S5G. We found significant intersections between SKmel147 and TCGA deregulated genes (Figure S5H and **Table S5**)
Genes (89): KHDRBS3 C1orf216 ITGB5 CEP15 PLAT MAPRE3 DAXX SKAP2 RRAGB CDK5R2 SLC35F1 GULP1 RDX FHDC1 BPGM UBASH3B GRIK2 KDM1B HEG1 MYOF RASSF8 S1PR2 ZNF227 IFT81 DLG1 DISP1 NDRG3 ACOT13 BSN PLCB1 ITGB8 GPR19 PTPRH LRRC28 SNAP25 IDS DBNDD1 WDR41 PHF14 POU3F2 STAMBP IL1RAP ATP8B3 SPMIP4 ATP6V0A4 PHF21A SPIRE2 FBXL2 CDH19 PLA2G12A EXTL2 SCG2 CCDC126 ADAM17 FBXL17 GLT8D1 PPM1N GRIN2A SYP ADAM22 ELP2 FPGT PRSS12 GAS7 GPSM2 PHACTR4 SLITRK6 AGBL5 SPOCK1 APBB2 RCAN1 DPCD MATCAP2 CUL4B GXYLT2 EEIG2 WDR17 USP47 DNASE2 C17orf58 OLFM2 APLP1 LPCAT2 C10orf88 COL8A1 PROS1 SEMA3C TRIM9 TMEM67

Column: NIHMS1795992-supplement-6.xlsx-Overlap_w_cell_lines-Unnamed_1
Caption: S5G. We found significant intersections between SKmel147 and TCGA deregulated genes (Figure S5H and **Table S5**)
Genes (79): CDKN2C ADAM12 RAB8B SBK1 DCAF16 VARS2 MIGA1 HMGN4 FRMD5 ADAM22 SCN8A TRIM9 MYBL1 MAPRE3 CDKN2D TUBB CYB5R5 STX10 PLAT ZNF555 PKN1 ITGB1BP1 SLC25A37 TPRKB RADX NUDT3 EEIG2 AGBL5 PLCB1 PPP2R5A SLC25A14 TXNDC16 BCLAF3 TIMM17B TMEM106C ENHO DST NHP2 KCNIP2 BSN HTATSF1 KATNAL1 MAPK8IP2 DBNDD1 CEP15 PHC2 MTMR9 ITGB8 TAF9B CDK5R2 HRK MCAM CSTF2 ITGA6 NDRG3 TNIK FARSB DDHD2 NBEA KIF23 VPS54 ACOT13 KDM1B TPMT TUBB3 USP53 ZNF621 PRPS1 SEMA4F NAT14 STAMBP SUPT3H EHBP1 MMUT TIPIN GPSM2 CAPN2 CKAP2L BCAR3

Column: NIHMS1795992-supplement-6.xlsx-Overlap_w_cell_lines-Downregulated
Caption: S5G. We found significant intersections between SKmel147 and TCGA deregulated genes (Figure S5H and **Table S5**)
Genes (76): RAB38 RTL10 BEND5 FSTL1 ZHX2 PRDX6 B3GALNT1 RRP1B SHMT2 DCHS1 MYH10 AMIGO1 FLG CITED4 PHGDH BAHCC1 LGALS8 ZNF660 GFOD1 ERP29 PNP CASP4 RPS6KL1 SPINDOC TBC1D16 GTPBP1 CORO2B C3orf70 MID1IP1 NAAA PISD MYO5C ZNF629 TSLP SV2A PSAT1 AVEN PCBP2 VAMP5 SETD7 SMARCA2 SPTAN1 UCHL1 IRX3 FBLIM1 ZSCAN16 MMAB BID TLCD3A SREBF2 SLC43A1 TGFB1I1 CNTNAP1 GOLM1 RAB15 CYBRD1 IMPDH1 PLXNA2 KDM2B TUFT1 ADPRH TOP3B AACS ANXA3 RORB GPR85 AGPAT2 FASN ARPC5L GPR161 SCARF2 MAGED4 PLEKHO1 DDX24 RBPMS2 TST

Column: NIHMS1795992-supplement-6.xlsx-Overlap_w_cell_lines-Unnamed_3
Caption: S5G. We found significant intersections between SKmel147 and TCGA deregulated genes (Figure S5H and **Table S5**)
Genes (85): FAM110B SLC39A8 RBPMS2 MYLK3 PCBP2 APOE BID FAM174B SLC43A1 CYBRD1 PLXNA2 ARPC5L PROCR PAN2 CDC26 HFE DHCR7 TUFT1 STAT6 IL17D GRAP OBSL1 CASP4 ISM2 SARM1 PDE4DIP CECR2 RXRA FSTL1 ASPNAT MBD6 OBSCN PSAT1 ABL1 AACS BCHE LHX6 PRDX6 TIGAR C1orf56 QPRT MID1IP1 BRD1 SCARF2 IMPDH1 CRAMP1 DDX24 FOXN3 MRRF CCDC125 SLC31A1 SMARCA2 NAB2 GRAPL CARD6 DLGAP1 CATSPERE ARHGAP17 PRR13 BATF LUZP1 SEC16A HOXC4 BOK FNBP1 GOLM1 NXN RASL10B DPP7 MX1 TST RRP1B SHMT2 AFF3 CROCC IRX3 SCD5 PNP KIF7 MAX ZHX2 C2orf72 LRRK1 ENPP2 DEXI

Column: NIHMS1795992-supplement-4.xlsx-SKmel147_ARID2_KO_Upregulated-Gene_name
Caption: To address the functionality of these clusters, we divided all expressed genes in SKmel147 (**Table S3**)
Genes (830): DRD2 PEX2 BLK ATF3 SERPINB2 SYNE1 ABCA5 ENDOD1 ZFP90 C2CD3 FCHSD1 SP140L NKAP ADARB1 KLRG1 BLVRB ATP6V0A4 GALNT10 PARP9 SESN3 S100Z FRRS1 IL17D ADAM17 ACVR1C SYP RGS9 SEMA3A NREP SNAP25 PGPEP1 USP47 WWOX TNFRSF9 ADAMTS14 BCAS3 PIR COPS7A PRKCH SHC4 SMAD2 EVI5 GALNT11 PRSS12 ZBED11 HIVEP3 RFX5 KYAT3 NFASC ENOX1 MAGEA4 HIPK2 ATP6V1A ASIC1 LRP10 GMPR2 HYKK OLFM2 PHF21A KDM1B PEX11A SOX5 AGL ARHGEF17 SP110 C1S AGBL5 COL1A1 RIMS2 BBC3 MANSC1 GAS7 RNF150 GDAP1 IGF1R KRT14 BCL2L2 EEIG2 PSG5 FBXO16 ATP8B3 TIMP1 HDAC1 PJA2 TP53INP2 PLCG2 FBXL20 L3HYPDH ANKRD29 SLC23A2 LYST TANC2 FAXC ACVR2A CDKN1A GOLGA6L4 SH3RF1 HIKESHI CSRNP1 PDK2 CXCL5 CABLES1 ZNF558 MYO5A ALDH1A3 MID2 FGD6 BTN2A2 DOCK6 KAT2B C6orf89 RIPK2 ARHGAP44 RIPK4 TFAP2A SKAP2 VIPAS39 TNFSF9 MAML2 PARP4 ATOSA CDK5R2 FLRT3 PSME2 DEPTOR PDSS2 HAS3 DMXL2 PWWP3B TLCD5 DLG1 PPIB UBFD1 SLCO5A1 SESN1 F12 BMF SEC23IP SLC37A1 FKBP14 HBP1 PCNX1 LACC1 RRAGB ADA TGFB3 DENND4A NFATC2 HLA-F MAN1A2 APP COMMD6 CPOX TNFRSF10C WNK1 DPCD ALPK3 GABPA CMTM6 CHST11 BHLHE41 PMP22 AKAP8L CPNE2 BAZ2B GHDC SLC43A2 GPSM2 CASP7 GGACT KIRREL3 DECR1 ZSCAN31 ANXA4 GLT8D1 PIP5KL1 LRP11 SIPA1L2 MXI1 GPER1 SLC6A6 DGKG LPAR2 UBAC2 TSPAN17 C2CD2 TRAF4 SLC39A6 MEF2C CALR CA11 TBC1D7 SLC12A8 GULP1 HLA-DMB TCTN3 TP53INP1 POLH SERINC5 KLHL36 PTK2 ETHE1 MAGED1 TTC19 MANF ZFPM2 EFNB2 PXYLP1 SLC2A11 ZNF219 HOXA3 GAB3 KLHL24 SLC46A3 RHBDF2 HSD17B4 DCP1B RALGAPA1 LRRC28 SOCS5 CERKL SLC35F1 GABARAPL2 MILR1 TEKTIP1 KMT5B TMEM135 ETV6 SGK1 JHY CEP15 BTN3A3 OLFML2B CABYR SLC25A20 MAPRE3 STX8 PNRC1 MINAR1 BMERB1 NRG2 IL10RB HES1 COL4A1 FUT2 TAS2R10 SASH1 TBXA2R PHF21B PCDHB10 INTS8 JADE2 TRAF3IP2 TTC3 C1R GABARAPL1 SLC66A3 MBNL2 HECW1 PTCHD4 HLA-DQA1 NKIRAS2 MYO18A ARHGAP26 DHRS7 NR3C1 CNIH2 CYP1A1 HSD17B1 CREBRF YWHAZ HOXA4 UBL3 TIMMDC1 DNASE1L1 SLC7A11 DPY19L4 CDH19 CCPG1 SDC3 IFI6 PRSS21 KCTD21 ST3GAL5 YBEY IDS ARL14EPL TTYH2 SSC5D RBM20 BECN1 MARVELD1 COQ2 C6orf47 ASPHD1 RDX LPCAT3 GRIK2 PDE8B EXTL2 PLEKHG1 CLN8 DISP1 CHP1 SYNGR1 HLA-E DBNDD1 RASSF8 DDB2 PRICKLE2 PITPNM3 DUSP16 CFAP418 CCDC47 AGK HMCN1 CMTM4 SMAD3 PCDHB2 CLASP1 JKAMP GPC6 FPGT SIAE TMEM127 TEF SMAP2 POU3F2 GNL1 CCDC167 PXK FAT4 MSI2 PSD3 DNAJC3 LITAF ZBTB46 BSN TSKU NDUFA1 SLC2A1 KLF12 ANKMY2 ZFYVE28 TMEM63B DAAM1 BMAL1 PPARA PROS1 YPEL2 OAZ2 CTNNA2 GXYLT2 COL4A5 IFT20 GRIN2A LPAR6 LIPA FBXO36 CTNND1 INPP5F PKD1L2 PTGES FAM120B CEP70 TSC22D1 FUCA1 PAM IFIH1 FBXO32 CLCN3 HOXB7 HERC3 GRK3 WDR72 ZNF488 TMEM145 TMEM59 USF3 TOGARAM1 PHF14 PTPRH VPS13C PTEN PRCP SLC2A12 UBE2H REV3L CLMN DCAKD PAPPA ZNF346 SLC30A4 ZNF706 FOXJ2 PTPRN TBKBP1 KRABD5 SLC29A2 RNF170 GATD3 FOXO1 NTNG1 SPMIP4 COL8A1 IFFO2 ENPEP FHL2 ARRDC4 DAXX MATN2 GIPR ZNF404 FIBCD1 RUNX3 IL18R1 PLAT RNF39 KIAA1549L MTFR1L PCDH1 SHANK3 DOCK1 ZFHX4 FAM168A RRM2B PDGFD ELMOD1 HTR7 IGIP G6PD DACT1 SLC22A23 TMEM50B TGFBR3 PDE8A TRIM69 KIAA0930 XPC USP5 NBR1 HLF MOK MFSD12 ADAM19 WWTR1 MAP3K9 BBS9 TRIM9 TRPM4 NPY1R ADAMTS12 PDCD4 IFT81 CAND2 RBMS3 EML3 KSR2 C1orf216 TTC12 ASAP3 GFUS BTN3A2 TRIM62 LTBR ERBB3 GHR BTG2 PPM1N MSL1 NDRG3 CEMIP2 TIGD6 SGPL1 SRA1 MINDY2 FBXL5 ATF6B DAB2 ACOT13 EYA1 LGMN PBX2 ADGRE1 ALOXE3 ATP11A SDF2 VAMP2 ELP5 SNX1 MORN4 NOTCH2 ERCC6 EMC3 ZNF512 PER1 MFNG PCDHA9 NHLH2 OTUB2 HOXA1 FAM114A2 SCPEP1 TRPC1 SCD5 AHR HLA-DRA HLA-DRB5 PPFIA3 TOB1 ALS2CL FBXL2 SLITRK6 CTSV ITPR2 RMDN2 GPR19 HLA-DPB1 BATF2 FHDC1 MAP2K5 CYFIP2 FAM3C CD59 ERN1 PPFIBP1 COPS5 S1PR2 RARB EXT1 SOBP POGLUT2 EI24 HFE SCG2 APLP1 FAM78A BIVM H4C8 WBP1L IPO5 HIPK3 TNFRSF25 DNASE2 BKGD TSPAN9 CCN4 APOM PGCKA1 GPR158 PARP16 ORAI3 BICD1 KYNU TRAPPC9 MAPK11 LYPD1 PTPRU HMG20A MIEN1 PKD2 CUL4B MPPE1 ZNF227 SSH2 ZNF827 TXNIP CLSTN3 LTBP4 SNAI2 IL1RAP TRIQK AGO4 ACTA2 ING4 ALG12 FDXR AHCYL2 ARRB1 DCLK2 FECH C12orf57 STON1 GTF2I ITGA4 ROPN1 BBS12 LRRC23 MMP16 EGR1 PHACTR4 FAM8A1 ZNF697 LIMA1 C1RL SRPX2 ZNF652 MAP3K15 ST3GAL4 CCDC40 CGN EGR2 ERC2 PLA2G12A LCA5 RTL9 SNTB1 MPIG6B PTPRJ KIAA1549 CCDC159 EFR3A MMP2 ATP6V0A1 CCDC122 CHURC1 PANX2 MYOF BTN3A1 LAMA4 STEAP3 BPGM SYTL2 MOV10 SPIRE2 WDR41 RMDN1 PIP4P2 TMEM87B MYPN TET2 SYNJ1 NLGN2 POGLUT1 SIDT2 OSBPL1A FGF12 SLC26A2 SHFL MAP3K7CL DIXDC1 TMEM106A C10orf88 SAT1 PAK6 CAT MEIS3 NDRG4 CSAG3 DISP2 ACADSB PLCB1 LRCH3 SPRY2 ACVR1 LRATD2 CPEB3 CFAP70 IFITM3 CERS4 SOCS7 SORBS1 HLA-DPA1 TMEM67 RAB6B HLA-DRB4 SLC9A7 THBS1 NTPCR ZMYM5 RCBTB1 SYNC CAV2 MTCL3 DHRS1 EXOC6B MBD5 SEC24C GPRC5A IRF2BPL AHRR CNNM2 ZMYM2 DDR1 SPOCK1 HEG1 STAMBP CACNG7 CLN5 IRF2 ATP7A ERC1 MATCAP2 PAK3 POPDC3 ATP10D GNG2 NICN1 UBASH3B FMNL2 DHRS3 CORIN RTN2 MMP24 PARP8 ELP2 IFT27 ANGPTL4 CUTA SAV1 ZHX1 ZNF229 SEMA3C PTPRE SERPINB6 MTRF1 HSBP1 ADAM22 LNPEP BPTF PCDHB3 RNF182 TGFA HOXA5 PTGS2 BBS2 TGFBR2 HLA-DMA DAPK2 SPR SOX4 HOMER2 ZNF641 CHD3 CLIP4 NXPE3 AOC2 CARF ELMOD3 ATP1A3 ITGB8 TANC1 PLA2G4C KLF9 WDR17 ETFB VPS13D CCDC126 NUDT12 IFIT2 EDA2R RCAN1 WNT5A TWSG1 CHODL POMGNT2 INSR APBB2 FOS FCRLA CDON NETO2 PCGF1 NEDD9 VPS39 MAPT PLCE1 KAT2A KIAA0513 FBXL17 MAGI2 TMT1B NOVA1 KHDRBS3 GOLGA5 VPS13B CCDC32 MTIF3 PHF20L1 C17orf58 SMARCA1 PHF11 MERTK ITSN2 IL1RAPL1 SRGAP3 CADM2 MCC PRAF2 GSTT1 RGS16 SLC44A2 ITGB5 FLNC DYM CSAG2 EIF2AK4 ARC MYO1E KCND1 TMTC2 MEIS2 SLC2A3 LOC102724197 TMEM229B CD109 UMAD1 ADGRB2 TDRD3 PPM1H IL1A NFAT5 DHRS2 TTC23 TANGO6 TMEM131 LPCAT2 LRP6 CMTM7 FYB1 DHRS12 CPQ ADORA2B GOLGA7B SLC39A11 TRIM13 NQO1 SLC39A9 SLC4A4 EVI2B

Column: NIHMS1795992-supplement-4.xlsx-SKmel147_ARID2_KO_Downregulated-Gene_name
Caption: To address the functionality of these clusters, we divided all expressed genes in SKmel147 (**Table S3**)
Genes (960): GPT2 FBXO41 AVEN CITED4 PTK7 FLG2 RAB3IL1 S1PR3 SPNS2 SSX2IP RFTN1 RPRD2 VAMP5 MRAS KCNG1 SLC25A29 MSMO1 ARHGAP22 RNF180 KLHL14 VLDLR NPR2 OSBPL6 FGFBP3 MMAB PRCC TMBIM4 UBAP2 ST6GAL1 TMEM62 IGFBP3 ARMCX2 MAP3K3 KLHL13 RRP1B ACTG1 TSLP CYBRD1 HPS4 ENSA ANXA6 CYRIA KBTBD8 NMNAT2 NUDT19 SCRN1 ECM1 ELAVL1 PTPDC1 SAGE1 LSM11 FADS2 ZNF841 DTL NUP210 ZNF98 PA2G4 RFC5 HDGF ACO1 CHML ACACB PRKACB RPLP0 PMAIP1 SAMD9L CNKSR2 PAX9 RETREG1 CDR2L LOX ATP6V0A2 MED22 EXOSC9 IMPDH1 MSTO1 NCALD CDK4 YTHDF1 ATP5F1B TTC7B AKR1C2 CT45A5 PIANP SIPA1L3 TLR2 PLTP ARID2 ACTR6 FAT3 ZNF844 EIF4ENIF1 RBPMS2 ARID3B MYC HAUS6 MED15 POGK SLC6A15 ABRACL SPECC1 CCDC181 TPM3 ARHGEF26 PRDM8 PDZRN3 PCBP1 ZNF660 ARHGAP31 ZNF629 DYRK2 AGTPBP1 RBMX HECA SIX1 USP6NL PPDPF CHRDL1 LHX9 SYDE2 CDH6 SRSF11 RAB35 ZNF710 EHHADH NCAPG ERP29 ZIC2 GJA1 C6orf141 NFIA PPP2R3B TRPV4 USP1 HLX SIGMAR1 POLR1E BRI3BP S100A10 SET LYRM1 GPRASP2 NOTCH1 TUBA1B ARHGAP6 FAM241A MBOAT7 PIEZO2 TST PRXL2A TRDMT1 POC1B PCDH19 VCAN STOX2 SLC38A2 RORB SLCO4A1 LDLR THOP1 PABPC4 SCNM1 SCD KDM2B RHEBL1 KLF11 BAZ1A SRGAP1 RBM25 KCNJ8 IQGAP3 C12orf75 PCED1B NLRP3 USP3 B3GALNT1 NAA25 TRIM22 ANAPC7 FZD4 RABIF GPI RRAGD AASS CT45A3 TMPO SCLY DIPK2A C1QTNF1 SLC8A1 EDA ESS2 MGST1 TUBB4B CDC45 FHL1 XAGE1B ZNF726 HPDL PNP GNB1 NOC4L NUP188 CPED1 KANSL2 GALNT18 SHROOM1 ZNF648 HNRNPA1 GABRB2 ZNF367 CD81 KLHL23 ZDHHC15 HAPLN3 MGAT5 FSTL1 RAB9B SEMA7A TIMELESS GPRIN1 TCHP GFOD1 CRACD NBPF12 ZC4H2 TRIM36 NASP ZCCHC18 MDC1 EFNB1 ZNF738 HDAC2 GATAD2A IL13RA2 PDZD2 RAN PCK2 DNAJC2 HIBADH EFEMP1 PITRM1 GALNT6 GUCD1 NXPH4 TMSB15A SAMD5 NBPF9 RUSC1 KIF14 ARL8A BEND5 YWHAH TUBA1C RGS2 SPINDOC ADAMTS9 TDRKH TP53BP2 DAAM2 STIL RTL10 FST BEX4 SPRY4 HAX1 SPECC1L PLPPR4 SLC43A1 HNRNPH1 CCDC89 ADORA1 REPIN1 MAPK14 XTBD1 KDM1A ZNF48 CTPS1 MAPKAPK2 NOTCH4 SLC1A5 RAC2 VASH2 EZR SVIP IFRD1 ZNF93 IRX3 FAM171A1 SFMBT2 NUF2 CASP4 PUS7L LGALS8 CKAP4 TPD52L2 FLG ADSS2 SLC25A4 STX2 FBRSL1 GOLM1 ARHGAP18 ANP32B TEDC1 EMILIN1 ISM1 XPOT ADTRP PRDM6 KLF4 UBTD1 RNF207 PRKAA2 CDKN2B GABPB1 PFKFB3 ZCCHC8 DCBLD2 TOB2 ZNF829 ZNF493 ECPAS UROD ADAMTS6 ZNF682 IGFBP1 FMR1 SFPQ PGAM5 HMGB3 TOX2 COBL CALCB TRIM11 CPVL TENT4A SLFN11 MYO1D B4GALT3 GPHRA CENPF RBM17 H2AZ1 FUS PTBP1 HSPA1A ERVMER34-1 GBP1 HBEGF YWHAG CD46 CTSS RBBP5 HADH GJA3 PALLD ELOVL6 NRXN3 ANKRD33B ZHX2 GPSM3 NAV3 PISD BICD2 EBP CORO2B VIM ZMYND11 NUCKS1 MBP MT1M ADRB2 RTN1 EPHB1 KHSRP ARHGAP30 RIMKLB ANP32E ATP6V0E2 THOC3 MEX3B SOX13 KIF21A EPHX4 MASTL AKR1B1 TNC ATP11C MLLT11 GABRQ KRT80 PODXL DAP3 KDM7A SAMHD1 SCN5A PLEKHO1 NEMP1 CREBZF FABP6 PHLPP1 STRIP2 USF1 BICRAL C1orf226 ANOS1 CCDC59 CD33 TRIP13 CHTOP ZSCAN16 LTAP1 IGFBP4 PML PRPF3 GPHRB ADIPOR1 PHGDH SF3B4 NEFL CNTN1 PGAP4 B3GALNT2 ARHGEF2 ABLIM1 RASSF3 CDC25A TBC1D16 AARS1 BEND3 RAD18 SERBP1 PYGO2 FOXP1 IGF2R TRPC3 DNAJC14 CAMK2N1 CDYL2 APBA1 ZNF577 SLC6A9 TPPP LPIN2 PGRMC1 IPO9 CDCA5 XAGE1A CPEB1 SLC43A3 LIMD2 KIAA1191 CAPN5 SLC44A5 CELF1 APOBEC3B FOXK2 UCP2 UCHL5 DGKE RHEB MFSD6 CCDC88C MYO5C FSCN1 UBE2NL POLR3B PFKFB2 CERS2 GOT2 DUSP7 NMI PRKCD DHCR24 ANKZF1 RNF126 RACGAP1 CD55 PLK1 MID1IP1 KLF13 ADPRH MRPL24 MKX COL27A1 FAM50B HSPA1B UACA HDHD5 ZNF439 LRIG1 DDX24 VRK1 TMSB10 NUDT10 KHDC1 RIMKLA TNFRSF11B UHRF1 MTX1 TMEFF2 JUP NVL PCBP2 EPHA5 FOXA1 RAB15 JPT1 GLRX2 UAP1 RYR2 MPZL1 STXBP6 SLITRK5 HNRNPA0 GTF3C5 SOX9 ZNF496 MEX3D MRPS2 ZNF492 SIMC1 ACTB AGPAT2 FAR2 ERAP2 BID CEBPB PFKP DYSF NSD2 RBM8A UCK2 OAZ1 CAPN2 ZNF681 TUFT1 YBX1 ASNS ADGRL3 SHMT2 NFX1 AACS VCL ADAR TPM4 GTPBP1 LARP4B SMARCD1 LONRF1 PTPRB ATF4 ANKRD11 GLUL FBN2 HMOX1 PEAK1 PDK3 CEBPG CTXN1 OSBPL8 RALGPS2 TUBB2A RPS6KL1 HACD1 FDPS PAWR SWAP70 NIBAN2 PPP1R15B ASTN1 TRAF5 PDE10A LONP1 FAM107B UBALD2 ZNF701 LMO4 KTI12 SMIM10 UBE2S PRAME NIPAL4 EPB41L4A ARPC5 PRXL2B SLC41A1 EIF4EBP1 SMAGP TMPPE FABP5 ZNF695 METTL1 FGF13 ASPM STK33 MAFF RPS6KA2 PGD HOPX EP400 HSPB1 ARF1 SUSD5 ZNF607 CYP27C1 DIAPH3 HSPA14 PCYT1B NR5A2 MCOLN3 SLC25A53 TAFA2 CAPG CHAF1A ODC1 ERRFI1 LASP1 BEX2 GAREM2 BAHCC1 NT5E APLN NHERF1 SV2A FLNA RAB38 SMARCA2 RPF1 NFE2L3 MCM10 MGLL GTF2H3 MT1F SNRPF LYPD6 ADCY1 HNRNPAB INO80C LPAR4 SLFN13 BAG1 AFAP1L1 USP43 STK39 SLC38A1 ETV3 TOE1 APOBEC3A UBAP2L B4GALT5 PLGRKT KLF16 HS3ST3B1 SPANXN3 CNTNAP1 AR LARP1 DDX5 C14orf132 SETD7 ARHGDIB DENND4B AXL DUSP12 AKNA SPRY3 ZNF503 CCND3 TRIB3 SEMA3D FLRT2 XRCC2 DAZAP1 CEP41 CGNL1 PAPPA2 CALD1 PHACTR1 YTHDF2 RAPGEF5 SLC1A4 ARNT2 PROSER2 ZNG1F IDI1 HUNK SUV39H2 LIN9 OTULINL CLMP LRRFIP1 PARD6G ANKFN1 PCDHAC2 GPR156 SNAPIN ALDH1L2 GPM6B ANGPTL2 MT1A GAS1 CCDC112 NUDT11 CBX2 SIAH2 SLC25A3 PPP1R12A THOC6 HAUS8 NOM1 CCT2 TRABD2A FAM89A BTBD6 NUP214 TERT FN3K OAF SYT11 ANKLE2 MYO1B ROBO4 MCL1 CAMSAP1 FOXG1 SNRPB APOL6 TOX3 RSU1 MYO7B ADAM15 ZNF26 PDSS1 XBP1 DLGAP4 ORC6 ZNF281 FJX1 PAX6 LCMT2 PTCHD1 RAP1B NAAA ST8SIA2 FERMT2 TMEM201 MAGED4B TCOF1 RCN1 VPS72 MARS2 TMEM200C ATXN7L3B ZNF836 ZNF100 RNF152 CEP170 ACTRT3 WLS SYBU RAB5IF MRPL9 TOP3B FEM1C RASAL2 LIMK2 IVNS1ABP UBE2T MAGOH ZNF300 FKBP5 HJURP LUZP2 ZNF813 ZNF525 KLF2 GYPC QSOX1 SPDL1 SLAIN1 ORC1 DLX1 ARL10 SCN9A ID1 NET1 NUP107 KIF5C TAGLN2 DCHS1 ZNF473 DBI PTMA TOMM34 DOCK11 CHAC1 NRROS GRIN2B SEPHS1 TIE1 IFI16 CLSTN2 USP36 C3orf70 BIN1 HINT1 RAB3IP POGZ CNRIP1 OXCT1 SPTAN1 FOXP4 KLHL26 CDC20 YEATS2 MYH10 COPA TCF19 FDFT1 TTC28 RNF125 CENPB LPAR3 OSTF1 THOC5 MAGED4 HS6ST1 STAT5A MAPKAPK5 CACYBP B2M PLXNA2 JADE1 EIF3D RNF220 CA12 TTN S100A11 NKX6-1 RNF41 AMIGO1 PTPN9 SREBF2 CHST6 ABCC1 IGFBP7 SH3BP2 CSRP1 RANBP1 PPTC7 PIEZO1 PKIB ARMH4 TCF3 CASP2 CKS1B POLQ VPS29 SNRPD3 PIP5K1A UNG ACLY ZYX HNF4G RNPEP GPR85 INAVA FRZB APH1A ZMYND19 CRIP2 SOX11 CGAS ZNF716 PTGR1 GPR161 DDO SYT1 JPH1 PSPH UCHL1 CFAP45 MFSD2A CPSF6 VAX1 ZNF257 SCARB1 GRAMD1A ANKRD1 AGTR1 ANXA3 OGDH UBE2N TPBG COL5A2 KNTC1 ZDHHC6 MELK SLITRK3 TMEM165 ADSL PLAAT3 ZWINT C2orf81 GPC4 SCARF2 FOXRED2 SRD5A1 DNAAF5 PRDX6 UBALD1 MTHFD2 LRP8 CIT DDR2 MAGEA1 LSS CLK2 HNRNPU HNRNPDL G0S2 METTL13 CD274 FBLIM1 S100A16 MOAP1 TRAP1 WARS1 MMD PTPRZ1 PPFIA2 H3-3A ILF2 TPCN1 FASN TGFB1I1 SNTA1 KMT5A ATP1B3 KLF6 PSAT1 ADGRL2 PARP1 HSPA1L GALC COL13A1 RGMB CDH4 PNN TMEM268 ARPC5L ZNF462 JDP2 MEX3A CDK2 TLCD3A CBS CYB561
